Source: Rummagene, which extracts columns of genes from supplementary tables. Genes are given as human symbols even where the study used another organism, and not in the table's order.

Genes (11): POU5F1, CD44, ID1, NANOG, SOX2, FUT4, PROM1, ALDH1A1, CD36, BMI1, EGFR
Column: 11060_2016_Article_2221.nxml--CSC_related_genes
Caption: general similar levels of CSC-related mRNAs in spheres and their corresponding migrating cells (Table **1**)  List of 16 selected CSC markers and the HOX-gene CSC related list investigated at mRNA levelsLOC400043HOXD8HOXD10HOXA5HOXA2TSHZ2HOXA7HOXD4HOXC6FAM110CHOXA10PROM1HOTAIRLOC375295SKAP2HOXA3

Genes (13): TSHZ2, HOXD4, HOXD8, FAM110C, HOXA3, PROM1, HOXD10, HOXA5, HOXA10, HOXA2, SKAP2, HOXA7, HOXC6
Column: 11060_2016_Article_2221.nxml--HOX_gene_list

Paper: PMC5069331
